Paper: PMC8492805
Source: Rummagene, which extracts columns of genes from supplementary tables. Genes are given as human symbols even where the study used another organism, and not in the table's order.

Column: 41598_2021_99140_MOESM1_ESM.doc-0-Genes
Caption: Supplementary Information 1
Genes (7): DCP2 GAPDH MTREX NCBP1 PABPN1 RPLP0 XRN1
